Paper: PMC12272427
Gene lists read by software from the paper's tables and supplementary files (Rummagene). Names were converted to human gene symbols, whatever the organism studied; row order is not kept.

Column: main.nxml-Table_2-Unnamed_0
Genes (16): AGRP CCK CIRBP DCN HIF1A HSPA1A IL10 IL18 IL1B NPY NR3C2 PGS1 POMC PYY TLR2 TLR4

Column: main.nxml-Table_3-Unnamed_0
Genes (8): CIRBP HIF1A HSPA1A IL10 IL18 IL1B TLR2 TLR4

Column: main.nxml-Table_4-Unnamed_0
Genes (9): AGRP CCK CIRBP HIF1A HSPA1A IL18 NPY NR3C2 POMC

Column: main.nxml-Table_5-Unnamed_0; main.nxml-Table_6-Unnamed_0; main.nxml-Table_7-Unnamed_0
Genes (14): CCK CIRBP DCN HIF1A HSPA1A IL10 IL18 IL1B NPY NR3C2 PGS1 PYY TLR2 TLR4
